Source: Rummagene, which extracts columns of genes from supplementary tables. Genes are given as human symbols even where the study used another organism, and not in the table's order.

Genes (25): TIMP2, APOC4, BTD, PON1, PZP, APOA4, VCAM1, APOE, FGG, ATRN, FBLN1, FGA, SERPINE1, SERPINA3, LBP, FGB, CAMP, PRDX2, ORM1, SERPINF2, FN1, C1QB, APMAP, APOC2, APOH
Column: ijms-23-07907.nxml--Abbr
Caption: algorithm, 16 proteins for AdaBoost, 25 proteins for XGBoost and 28 proteins for Bagging (**Table 2**)  Proteins selected in this study for the binary classification of AD vs. the controlsAFAMAPOEPON1FGBBTDPZPATRNFGGAPOA4VTNCCAMPC1QBA1AG1LBPFINCCO5TENAA2APFGAAPOC2FBLN1APMAPTRFETIMP2AACTPRDX2APOC4VCAM1PAI1APOHCYTC

Paper: PMC9318764
